Source: Rummagene, which extracts columns of genes from supplementary tables. Genes are given as human symbols even where the study used another organism, and not in the table's order.

Genes (652): ABAT ABCG5 ABLIM2 ACD ACKR5 ACOT13 ACTL8 ACTMAP ADAMTSL2 ADPGK ADRA1B AEN AFF4 AHR AIF1L AJUBA AK4 AKAP4 ALAD ALDH1A1 ALDH5A1 ALOX15B AMY1C ANKIB1 ANKMY2 ANKRD13A ANKRD27 ANKRD34A ANP32E ANXA1 ANXA10 APCDD1 APEX2 APOBEC3A APOBEC3B APOD ARCN1 AREG ARG1 ARHGEF3 ARID1A ARL6IP1 ARVCF ASGR1 ASIC1 ASPH ASPHD1 ATOH1 ATP10B ATP6V0A4 ATP6V1B2 ATP6V1H AXDND1 B2M B3GNT6 B9D1 BAZ2A BCL2L1 BCL6B BEGAIN BICC1 BNIP5 BRCA1 BRD10 BRI3BP BRPF3 BTAF1 BTBD16 C2orf76 C6orf15 CA1 CA2 CA9 CACNB2 CADM1 CALB2 CANX CAPN6 CARMIL1 CARMIL3 CBR3 CCDC170 CCDC172 CCDC66 CCDC69 CCDC7 CCL2 CCL26 CCN3 CCND2 CCNE2 CCNG1 CD46 CD5 CD74 CD86 CD9 CDC45 CDCA5 CDH11 CDKAL1 CDKN1B CDKN1C CDSN CDT1 CDYL CEACAM6 CEACAM7 CEMIP CENPM CENPO CERCAM CES1 CFAP20DC CFP CHRFAM7A CHRNA7 CHTF18 CLDN4 CLEC3B CLIC1 CLIC6 CMTR2 CNGA1 CNTD1 COL4A5 COL8A2 CPNE3 CPPED1 CPT1A CRACR2A CSPG4 CTAGE1 CTCF CTF1 CTSL CTSV CWF19L1 CXCL1 CXCL10 CXCL11 CXCL3 CXCL6 CXCL8 CXCR4 DACT1 DAPL1 DAZ2 DAZL DCTD DDX21 DDX60 DEFA5 DEFA6 DEFB104B DEFB4A DHFR DIAPH3 DLEC1 DLX5 DMD DNAH14 DNAH2 DNM3 DOCK4 DPEP1 DRD2 DST DTL DUSP6 E2F1 E2F2 EDAR EGR1 EGR2 EID2 ENC1 EP300 EPB41L3 EPB41L5 EPHA2 EPHB2 EPHB3 ESCO2 EXOC2 EYA1 FAAP20 FABP1 FAF2 FAIM2 FAM111B FAM177B FAM20A FAM47E FAM8A1 FANCA FANCD2 FANCG FBXO34 FBXW12 FCGBP FCRL6 FGD5 FGL1 FILIP1L FKBP11 FOLR1 FOLR3 FOXK1 FOXN3 FOXQ1 FSCN1 FSD1 FSIP2 FXYD4 FZD9 G0S2 GABRA2 GABRE GADD45G GALNT18 GALNT9 GASK1B GATA3 GDF15 GGH GLS GNG4 GP2 GP9 GPAT2 GPER1 GPR179 GPR18 GPX6 GRAMD2B GRHL3 GRIK3 GSTA2 GSTA5 GUCA2A GULP1 H1-10 H1-5 H2AC13 H2AC16 H2AC20 H2BC12 H2BC26 H2BC6 H2BC7 H3C10 H3C13 H3C15 H3C2 H3C4 H3C7 H3C8 H4C1 H4C16 H4C2 H4C4 H4C5 HBEGF HCAR1 HCK HDAC10 HERC5 HIBADH HLA-A HLA-B HLA-C HLA-DPB1 HLA-DQA1 HLA-DQB1 HLA-F HLA-G HMGCS2 HMGN4 HMHB1 HOMEZ HPN HSD17B14 HSP90AB1 HYCC1 ICAM4 IFI27 IFI44 IFI44L IFIH1 IFIT1 IFIT2 IFTAP IGF2R IGFALS IGFBP5 IL10RA IL18 IL23A INSL4 IQGAP3 IRAK2 IRF9 ITGA10 ITGA7 ITGB6 ITGB7 JAG1 JAK1 JAML KATNAL1 KBTBD2 KCNIP4 KCNK2 KDM5D KIF19 KIF20B KLHL13 KLHL3 KLK1 KLK3 KLK7 KNL1 KRT20 KRT79 L1CAM L1TD1 LATS2 LCN15 LDLR LGALS4 LGMN LIF LIG1 LIMS2 LINGO1 LMCD1 LMO7 LOX LPGAT1 LRRC10B LRRC2 LRRC32 LRRC45 LRRIQ3 LTF LYRM1 LYZL1 MACF1 MACROD1 MAL MAP2 MAP6D1 MAPK8 MARK1 MAT2B MCL1 MCM2 ME1 MEP1A MERTK MESP1 METTL9 MFSD12 MMP24 MMP7 MMRN2 MNS1 MORN1 MOSPD1 MRFAP1 MRGPRG MRPL32 MSMO1 MSN MT1A MT1E MT1H MTPN MTUS1 MUC5B MX1 MX2 MYBL2 MYC MYO3A NBPF14 NCF2 NCOA3 NCOA5 NDC80 NDRG3 NECAP1 NFE2 NFIC NHS NIPBL NKD1 NMU NPB NPDC1 NPL NPPB NQO1 NR1D2 NRAP NRCAM NRN1 NRP1 NRTN NT5E NTN1 NTN4 NTRK2 NUDT7 NWD2 NXPE2 ODC1 OLFML2A OLFML2B OLFML3 OR1L3 OR2M7 OTUD4 P2RY1 P2RY11 P3H3 PAN3 PANX2 PAQR5 PARP1 PBK PCDHA11 PCK1 PCSK1 PDCD1 PDE10A PDE6D PDGFB PDIA2 PDZK1 PECAM1 PEG10 PEPD PGGHG PIANP PIP4K2C PKIB PKMYT1 PKP4 PLA2G2A PLA2G4C PLA2G7 PLAAT1 PLAG1 PLAT PLAU PLD4 PLEKHG1 PLK2 PLS3 PNLIPRP2 PNMA2 PNPLA5 POLD1 POLD3 PON1 PPM1H PPP1R11 PPP6R1 PRB2 PRDM1 PRM2 PRMT3 PROM2 PROP1 PROS1 PRRG1 PRSS1 PRSS2 PRSS3 PRUNE1 PSD PSTPIP1 PTGR1 PXDC1 RAB30 RAB40B RAC1 RAD23B RAD54L RAI2 RARRES1 RASAL1 RASD2 RASSF4 RBFOX3 RECQL4 REG1A REG1B REG3G RGS11 RGS12 RGS16 RGS19 RHPN2 RNASEH2A RNF168 RNF217 RNF44 RNF8 RPA4 RREB1 RRM1 RSAD2 RTL5 S100A8 S100A9 S1PR4 SAMD4B SCEL SCG5 SDK2 SEC14L4 SELENOP SERINC5 SERPINA1 SERPINA7 SERPINB2 SERTAD3 SESN1 SETD1B SFT2D3 SGO1 SHANK3 SHC2 SHISA3 SI SIGLEC15 SIPA1L3 SIRT2 SLAMF7 SLC18A1 SLC25A20 SLC25A26 SLC25A43 SLC27A5 SLC31A2 SLC35B3 SLC36A4 SLC60A1 SLC6A14 SLC6A17 SLC6A20 SLC7A7 SLCO1B3 SLCO2B1 SLCO4A1 SLITRK6 SNORC SOCS3 SORBS2 SPAG4 SPANXB1 SPATA18 SPEN SPINK4 SPINT2 SPIRE1 SPOCD1 SPON2 SPRED2 SPRR3 SPRY2 SRF STARD9 STAT1 STK38 STOM STOX1 STUM SUPT20H SVIL SYNC SYNCRIP TAAR2 TAC3 TBC1D22B TBX15 TBXAS1 TCEAL5 TCEAL6 TEDC2 TES TG TGM1 THBS4 TIAM2 TIE1 TIMP2 TLCD3B TMEM184C TMEM198 TMEM240 TMEM50A TMEM52 TMEM61 TNS3 TNS4 TOMM70 TP53INP1 TP53INP2 TPO TRIM22 TRIM50 TRIM54 TRPM6 TSPAN5 UBD UBE2E3 UGT2B7 UHRF2 ULBP2 USH1G USP24 USP8 VAMP7 VNN2 VOPP1 VPS18 VPS45 VTA1 WAS WFDC2 WLS WNT10A ZFP36 ZMAT3 ZMIZ2 ZNF2 ZNF260 ZNF488 ZNF529 ZNF555 ZNF567 ZNF75D ZNF761 ZNF792 ZNF816 ZNF850 ZSCAN31 ZSCAN32
Column: MOL2-17-2396-s002.xlsx-BoC51_CTR-5dCT_p_0_05-Symbol
Caption: in resistant tumours were apart from DUSP6 different FGFs, MYC, EPHA2, and FOS (Table **S3**)  Table S3. Summary of gene expression data for each individual xenograft tumour analysed filtered for KEGG MAPK pathway genes (p 0.05)  Click here for additional data file

Genes (394): ABLIM3 ACE2 ACKR3 ACKR5 ACOXL ACSL1 ADAM19 ADAT2 ADD3 ADGRE2 ADM ADRA2C AEBP1 AHNAK2 AK4 AKAP12 AKR1B10 ALCAM ALDH1A1 ALDOB AMACR AMBN ANKH ANKRD22 ANPEP ANTXR2 ANXA13 AOAH AOC1 ARHGDIG ATF3 ATP10B ATP2A3 ATP4A ATP6V1E2 ATP8A1 AZIN2 B4GALNT1 BACE2 BASP1 BATF2 BCAS1 BICC1 BMP2 BMP3 BMPER BNIP5 BTNL3 C1QB C1S C1orf21 C20orf96 C2CD4A C3 CA13 CA8 CADPS CALHM3 CALML4 CARD16 CASP1 CCDC66 CCL20 CCL28 CCRL2 CD248 CD36 CD70 CD86 CDA CDCA7 CDH17 CDH2 CDX2 CEBPA CEP85L CKB CLCA1 CLCN4 CLDN6 CLIC4 CNIH3 COL16A1 COL1A1 COL6A2 COL8A1 COL9A3 CRABP1 CRIPTO CRYBG1 CST1 CST2 CT83 CTNND1 CTSS CYP24A1 CYP4F3 CYTH4 CYTIP DAB2 DACH1 DAPK2 DDC DEFA5 DEFA6 DEPTOR DGLUCY DIPK1A DMBT1 DNAH2 DNAJC6 DOCK11 DPEP1 DUOX2 DUSP6 DVL2 DYNLT3 E2F2 ECM1 EDA2R EGR1 ENHO EPAS1 EPB41L4A EPHA2 EPHB3 EPHB6 EPHX2 EVA1A EXOC3L4 FABP1 FAM13A FAM174B FAM3B FCGBP FGF20 FGFR3 FHOD3 FMO4 FN1 FOS FOXD2 FTL FZD2 FZD6 FZD7 FZD8 GAD1 GALC GALNT1 GATM GBP3 GDF15 GIMAP2 GLYATL1 GPA33 GPM6B GPR15LG GPR160 GPR179 GPRIN2 GPX2 GRIN2B GRIN2D GSDMB GUCA2A GUCY2C GULP1 HAAO HACD1 HAS3 HAVCR1 HBD HEPACAM2 HEPH HES1 HNF4G HPSE HS3ST1 HSPA6 HTRA1 IFNE IGFL2 IHH IL15 IL33 IL7R INHBA INMT IRS4 ISM1 ISX ITGB7 ITPR2 IYD JAG2 KCNH6 KCNMB4 KCTD15 KCTD6 KLF8 KLK6 KRT5 KRT79 LAMB1 LAMP3 LCK LCN15 LCN2 LDHAL6A LGALS1 LGALS3 LGALS4 LGALS7 LHX2 LOX LOXL1 LRRC19 LRRC2 LRRC49 LRRC66 LRRN1 LRRN3 LURAP1L LY75 LYSMD2 MAP3K4 MB21D2 MFAP5 MGAT3 MGAT4A MIA MOB3B MSLN MT1G MTMR8 MUC2 MUC20 MUCL1 MYC MYCN MYO7A MYO7B NCAM1 NCF2 NEBL NECTIN3 NETO2 NFE2 NGEF NHERF4 NNAT NOS2 NOX1 NPL NPSR1 NR0B2 NR1I2 NRAP NUPR1 OBSL1 OR52E8 OTX1 OXER1 P2RY2 PADI1 PADI2 PAH PARVB PCNX1 PCSK1 PDE10A PDE2A PDLIM3 PDLIM7 PDZK1IP1 PEG10 PFKP PI3 PID1 PIGR PIK3R5 PIP5K1B PKDCC PLAAT1 PLAAT3 PLAAT5 PLAC8 PLCE1 PLD4 PLEKHO1 PLK2 PLOD2 PLPP1 PLSCR1 PLSCR4 PM20D2 PMAIP1 PNLIPRP2 PON3 PPARA PPP6R1 PRKCE PSD3 PTGS1 PTPN14 PXDN QKI RAB37 RAB6D RAP1GAP RARRES1 RASL11A RBP1 RBP2 RBP7 REG1A REP15 RETREG1 RGS2 RHOQ RND2 RNF150 RPA4 S100A2 S100A4 SAA1 SAA2 SCML4 SEL1L3 SEMA7A SERPINA4 SERPINI1 SEZ6L2 SLC15A3 SLC19A3 SLC1A4 SLC22A11 SLC22A4 SLC26A2 SLC26A9 SLC36A4 SLC4A4 SLC51B SLC6A7 SLC7A11 SLPI SMIM10 SMIM3 SMIM32 SNORC SPATA18 SPEN SPINK1 SPRY1 SPRY4 ST6GALNAC1 TAGLN TFF1 TFF2 TFF3 TGM2 TINAG TM4SF18 TMC8 TMPRSS5 TMT1A TNFRSF14 TNIK TNMD TOX TP53I11 TRABD2A TRIM31 TRPS1 TSPAN1 TSPAN12 TSPAN5 TUBB4B UBA7 UGT1A6 VCAN VIM VPS18 VTCN1 VWCE WIPI1 WNK2 WNT6 ZC3H12B ZDHHC11 ZDHHC21 ZG16B ZNF503
Column: MOL2-17-2396-s002.xlsx-BoC109_CTR-5dCT_p_0_05-Symbol

Genes (343): ABCA1 ACACA ACAT2 ACHE ACSF2 ACSL1 ACSL6 ADAM11 ADAMTS13 ADAMTS9 ADH1A ADH1C AIF1L AKAP7 ALDH1A1 ALDH6A1 ANO8 ANXA6 ANXA9 AP1S3 APOC1 ARHGAP11B ARHGAP22 ASIC1 ASNS ASPG AXDND1 BASP1 BHLHE41 BNC2 BOK BRME1 C11orf96 C20orf204 C21orf58 C3AR1 C8orf58 CA9 CALCA CALCOCO1 CAPN13 CAPN6 CATSPER1 CCDC78 CCDC80 CCNE1 CCNE2 CD177 CD248 CDKN2C CEL CEMIP CFB CFP CHD3 CHST2 CIMAP1D CLGN CLIC3 CLSTN2 CMPK2 CNTD1 COL14A1 COL3A1 COL9A2 COPZ2 CPXM1 CT47A11 CTSF CXCL3 CXCR3 CYP51A1 DACT1 DBP DEPP1 DHCR24 DHCR7 DNAJB1 DNASE1 DNASE1L2 DOK3 DPP4 DYNLRB2 E2F1 E2F7 E2F8 EBP EEF1E1 EFR3B EGLN1 EGLN3 EML1 EPHX2 ERG28 ERP27 ESCO2 EXT1 FADS1 FAIM2 FAM120C FAM13A FAM149A FAM177B FAP FASN FBXL16 FBXW12 FCGR2A FGF20 FGFBP1 FGFRL1 FHL1 FHOD3 FILIP1L FKBP1B FMO4 FRY GADD45B GALNT18 GALNT9 GFOD1 GHR GPAT3 GPATCH4 GPR19 GREB1 GRINA GRM4 H1-5 HAPLN3 HCK HEATR3 HIC1 HMGCR HMGCS1 HMGCS2 HPR HSPB1 HTR4 IDI1 IDUA IFI30 IFIT1 IL1B INSIG1 IRF9 IRX5 ITGB7 ITM2A JAG2 KCTD12 KCTD16 KIF12 KLK8 KREMEN1 KREMEN2 KRT81 KRTAP10-12 KRTAP23-1 KRTAP3-3 LAT2 LCN2 LDLR LEF1 LHFPL6 LHX3 LMF1 LOXL2 LRP4 LRRK2 LSAMP LSS LTF LYNX1 MADCAM1 MAG MALL MAP1LC3A MAPK4 MB MCM6 MDK MEDAG MEI1 MFAP2 MMP1 MMP10 MMP23B MON1B MPZL2 MSMO1 MT1B MT1G MT1M MT2A MTHFD1L MVD MVK MYOF NEK6 NELL1 NEURL3 NHS NID1 NODAL NOTUM NPHS1 NPHS2 NR3C1 NRROS NTN4 NUGGC ODAM OLFML2B OSCAR P2RY1 P3H2 PAGR1 PALM PAPPA PAX7 PCDHGA8 PCOLCE PCSK9 PDE2A PDE5A PDK2 PEG3 PIANP PLAUR PLB1 PLBD1 PLD4 PLTP PLXNB3 POFUT4 PPP2R3A PRAP1 PRSS22 PTGDS PTPN6 PWWP3B PXDN RAB26 RAC3 RAI2 RAMP1 RANBP1 RARG RASAL1 RASGRP2 RASSF4 RBP1 RCC1 RCN3 RDH11 REG1A REG3A REG3G REG4 RHBDL1 RNF222 RORC RRP12 S100A2 S100A5 S100A9 SAA1 SAMD9L SCD SCD5 SCGB2A1 SCHIP1 SEBOX SECTM1 SELENOM SERPINA6 SERPINB8 SERPINF1 SFRP2 SIAE SIRPA SLC15A1 SLC15A3 SLC16A14 SLC25A30 SLC2A14 SLC36A4 SLC7A11 SLIT3 SMC1A SMIM1 SNCAIP SNRNP40 SOCS1 SOD3 SOX8 SP140L SPATA6L SPINK5 SPSB4 SQLE STARD4 STPG3 SULT1C3 SVEP1 SYT17 TBC1D32 TCF4 TFF2 TFPI TFRC TGFBI THBS3 TIE1 TLR2 TLR4 TMED6 TMEM176A TNFAIP2 TNFAIP3 TNFRSF10C TNFRSF12A TNNT1 TNS4 TOMM40 TOR2A TPM4 TRIB3 TSPEAR TSPYL5 TTC16 UAP1L1 UGT2B15 UTP20 VPS37D ZHX1 ZNF185 ZNF503 ZNF541 ZNF575 ZNF674 ZNF703
Column: MOL2-17-2396-s002.xlsx-BoC117_CTR-5dCT_p_0_05-Symbol

Genes (2145): A2M ABCA9 ABCB1 ABCB10 ABCC2 ABCG5 ABHD16A ABHD2 ABLIM2 ABTB3 ACAT1 ACAT2 ACE2 ACIN1 ACKR3 ACKR5 ACOT7 ACOX1 ACOX2 ACP5 ACP7 ACSL1 ACSL4 ACTA2 ACTBL2 ACTL6B ACTR2 ACTR3C ACVR1 ACY3 ADAM10 ADAM20 ADAMTS8 ADAMTSL1 ADCK2 ADGRA2 ADGRF1 ADORA2B ADPRS ADRA1B ADRA2A ADSL ADSS2 AEBP1 AFF1 AGBL1 AGFG1 AGMO AGO1 AGO3 AGO4 AGT AGTRAP AHCY AHCYL1 AHI1 AHSA1 AIF1L AK6 AKAP1 AKAP5 AKAP7 AKR1A1 AKR1B1 AKR1B10 AKR1B15 AKR1C1 AKR1C3 AKR1C4 ALDH1A1 ALG11 ALG13 ALKBH3 ALKBH6 ALOX5AP AMER1 AMN1 AMOTL2 ANAPC10 ANKAR ANKDD1B ANKLE2 ANKRD11 ANKRD13C ANKRD30BL ANKRD36 ANKRD36B ANKRD36C ANO1 ANXA2 ANXA3 ANXA6 AOC1 AP1AR AP1G1 AP2B1 APAF1 APC APEH APMAP APOL2 APOL6 APOLD1 APP AQP12A AQP3 ARAF ARAP3 ARF1 ARFGAP1 ARFGEF3 ARGLU1 ARHGAP11B ARHGAP26 ARHGAP33 ARHGAP39 ARHGDIB ARHGEF10L ARHGEF15 ARHGEF17 ARHGEF28 ARHGEF35 ARID1B ARID3A ARIH1 ARK2C ARL14 ARL17A ARL17B ARLN ARPC1B ARPC4 ARSK ASB9 ASCC3 ASCL2 ASIC2 ASPN ASPNAT ATE1 ATF5 ATF7IP ATG2A ATG3 ATG4C ATL3 ATP11C ATP12A ATP13A2 ATP1A3 ATP5F1B ATP5MC1 ATP5MC3 ATP5MF ATP5MK ATP6V0A1 ATP6V0E1 ATP6V1C2 ATP6V1E1 ATP7A ATRAID ATXN2 ATXN7L1 ATXN7L2 AUP1 AURKB AVIL AZGP1 B2M B3GALNT2 B3GAT2 B4GALNT3 B4GALT1 BACH2 BAGE BAGE4 BANP BASP1 BAX BAZ1B BBIP1 BBS5 BCAR3 BCAS1 BCCIP BCL11A BCL2 BCL2A1 BCL2L1 BCL7C BCL9 BCL9L BCORL1 BEND6 BEST3 BET1 BEX3 BFSP1 BHLHE22 BHLHE41 BICC1 BIN1 BIRC3 BMAL1 BMERB1 BMI1 BMP2 BNC2 BNIP3L BNIP5 BORCS6 BRAF BRD3 BRINP3 BROX BRWD1 BST2 BTN2A1 BTNL8 BTRC C11orf86 C11orf96 C12orf75 C15orf61 C17orf58 C18orf32 C1GALT1C1 C1QB C1QBP C1QTNF6 C1RL C1orf210 C20orf96 C2CD4A C2orf72 C2orf76 C3 C3AR1 C4B C4BPB C5AR1 C5orf58 C6 C6orf47 C8orf33 C9orf153 CA9 CABIN1 CABLES1 CACNA1A CACNB2 CADM1 CALB1 CALB2 CALHM3 CALY CAMK1 CAMK2N2 CAMKMT CAMSAP2 CANT1 CAPNS2 CAPZA2 CARD19 CARD6 CARM1 CASP4 CASP5 CATSPER2 CAV2 CAV3 CAVIN3 CBFB CBLN3 CBR1 CBR3 CBX2 CBX5 CBX6 CCAR2 CCDC112 CCDC126 CCDC144A CCDC146 CCDC150 CCDC40 CCDC66 CCDC71 CCDC71L CCDC80 CCDC85C CCDC88C CCK CCL2 CCL20 CCL26 CCL28 CCN4 CCND2 CCNDBP1 CCNH CCNK CCNL1 CCNO CCNY CCRL2 CCSER1 CCZ1 CCZ1B CD248 CD36 CD55 CD58 CD74 CD83 CD86 CD8B CD9 CDA CDC123 CDC14B CDC37 CDC42EP1 CDH11 CDH2 CDIPT CDK1 CDK19 CDKL5 CDKN2B CDKN3 CDV3 CDX2 CEACAM3 CECR2 CELF1 CELF2 CENPB CENPH CENPP CENPT CENPV CEP15 CEP350 CEP68 CEPT1 CERS6 CES1 CFAP144 CFAP44 CFAP69 CFB CFI CFP CGRRF1 CHCHD3 CHD1 CHD8 CHD9 CHGA CHGB CHIC2 CHKA CHMP5 CHN2 CHORDC1 CHPF2 CHRNA6 CHST2 CHST4 CIAO2A CIAO2B CIB1 CIB2 CIMAP1B CIMAP1D CKB CKLF CLCA1 CLDN18 CLDN2 CLDN7 CLEC16A CLINT1 CLN3 CLP1 CLRN3 CLSPN CMAS CMIP CMPK1 CNN2 CNOT1 CNOT11 CNOT8 CNTRL COG4 COL10A1 COL14A1 COL20A1 COL23A1 COL5A1 COL6A2 COL8A1 COL9A3 COMMD1 COMMD2 COMP COPS6 COPS8 COPZ2 COQ2 COQ6 CORO1A CORO1B COX7A2 COXFA4 CPE CPEB1 CPEB4 CPLANE1 CPLX2 CPNE6 CPNE7 CPQ CPT1A CPXM1 CRCP CREBBP CRIPTO CRYAB CSF1 CSNK1G2 CSNK2A1 CSRNP1 CST1 CST2 CSTA CT47A11 CT83 CTHRC1 CTNNAL1 CTTNBP2 CTTNBP2NL CUL2 CUL9 CXCL1 CXCL14 CXCL2 CXCL6 CXXC4 CXXC5 CYB5D2 CYB5R2 CYB5R4 CYC1 CYCS CYP17A1 CYP3A4 CYP4F2 CYP4X1 DACT3 DAP DAPP1 DBNL DBR1 DCK DCLK1 DCN DCTD DCTN3 DCTN6 DCTPP1 DDHD1 DDI2 DDR2 DDX17 DDX21 DDX52 DECR1 DEF6 DEF8 DEFA5 DEFA6 DEFB1 DEK DENND1A DENND1B DENND6B DEPDC1 DES DGKE DGKH DHPS DHRS2 DHRS7 DHRS9 DHX15 DHX32 DIAPH2 DIAPH3 DIO3 DKK4 DLG1 DLST DLX5 DMD DMXL2 DNAAF4 DNAH14 DNAH2 DNAI4 DNAJA4 DNAJB4 DNAJB9 DNAJC22 DNASE2 DNMT3A DNPEP DOCK11 DOCK5 DOK3 DPEP1 DPEP3 DPM1 DPYSL3 DRG1 DSE DTD1 DTNBP1 DTX3L DUOX2 DUOXA2 DUSP6 DYNC1LI2 DYSF EBF1 EBLN2 ECH1 ECI2 ECM1 EDN3 EEF1E1 EFCAB13 EFCAB3 EFNA1 EFNA2 EFNA3 EFR3A EGR1 EGR2 EHBP1 EHF EID3 EIF1AY EIF2AK2 EIF2S2 EIF3CL EIF4A1 EIF4E EIF4EBP2 EIF5A ELK4 ELMOD2 ELOF1 ELOVL1 ELOVL7 EMC3 EMD EMG1 EMP1 EMP3 EMX2 ENDOV ENG ENGASE ENKUR ENOPH1 ENPP2 ENTPD2 EPDR1 EPHA1 EPHA2 EPHA4 EPHB2 EPHB6 EPHX2 EPHX4 EPRS1 EPSTI1 ERAP2 ERC1 ERCC6L2 ERCC8 ERF ERG28 ERGIC2 ERLN ERRFI1 ERV3-1 ETF1 ETFA ETFRF1 ETHE1 ETV4 ETV6 EVX1 EXD2 EXOC3L4 EXOC4 EXOG EXOSC5 EXOSC6 EXOSC7 F5 FABP5 FABP6 FADS3 FAM114A1 FAM117A FAM120C FAM135A FAM13B FAM169A FAM216A FAM221B FAM222A FAM50B FAM91A1 FAP FAR1 FASTKD2 FAT2 FAT3 FBH1 FBLN7 FBRSL1 FBXL16 FBXL2 FBXO11 FBXO22 FBXO4 FBXO8 FBXW12 FCRL6 FCRLB FDPS FERMT3 FES FEZ1 FGD4 FGF18 FGF3 FGF7 FGF9 FGFBP1 FGFR2 FGFRL1 FGGY FH FHL1 FIBP FILIP1L FIS1 FKBP1B FKBP4 FKBP7 FLII FLNA FLRT3 FLYWCH1 FN1 FN3K FNBP1 FNIP1 FOS FOSL2 FOXD2 FOXD4 FOXP1 FOXQ1 FRAS1 FRMD4A FRYL FRZB FSAF1 FSBP FTSJ3 FUNDC2 FUT3 FUT4 FXR2 FXYD1 FXYD4 FZD1 FZD2 FZD4 G6PC3 G6PD GAB1 GABARAP GABARAPL2 GABPB1 GABRE GALE GALNT1 GALNT16 GALNT6 GALNT8 GALT GAS2L3 GATA2 GBA2 GBP2 GCC2 GCH1 GCNT3 GDI1 GET3 GET4 GFOD1 GGACT GGT6 GHRL GINS2 GJA1 GJB1 GJB3 GJB5 GLI3 GLRX2 GLUD2 GMFB GMPPA GMPPB GNAQ GNB2 GNG5 GOLGA5 GOLGA6L10 GOLGA6L9 GOLGA8N GOLGB1 GOLIM4 GOLT1A GOLT1B GPATCH2 GPATCH2L GPD1 GPER1 GPM6B GPR119 GPR135 GPR179 GPR18 GPR75 GPRASP1 GRB10 GRHPR GRIN2B GRK5 GRM8 GRTP1 GSAP GSE1 GTF2B GYS1 H1-2 H2AC25 H2AC4 H2AZ1 H2BC11 H2BC13 H2BC17 H2BC26 H2BC3 H2BC7 H2BC9 H2BW2 H3-3B H3C1 H3C13 H3C15 H3C6 H4C16 HACD1 HADHA HAGHL HAPLN2 HAUS1 HAUS3 HBA2 HBD HBEGF HBQ1 HCAR1 HCCS HCK HDAC10 HDAC7 HDDC2 HDGF HECTD2 HELB HEPACAM2 HES5 HEY1 HIC1 HIF3A HIKESHI HK3 HLA-DPB1 HLA-DQA1 HLA-DQB1 HLA-DRA HLA-DRB4 HLA-DRB5 HMBOX1 HMGCS1 HMMR HMOX1 HNF1A HOOK3 HOXA10 HOXA3 HOXA6 HOXB3 HOXB5 HOXB8 HOXC13 HPF1 HPGD HPR HPS1 HRAS HRH3 HS6ST2 HSD17B2 HSD17B7 HSPA12A HSPA6 HSPA8 HSPG2 HTR1D HTR3C HTRA4 HTT HYAL3 HYCC2 ICAM2 ICE2 ID3 ID4 IDH1 IDH3B IDI1 IDS IER3 IFI27L2 IFI35 IFIH1 IFITM1 IFITM3 IFRD1 IFT25 IFT43 IFT70A IFTAP IGF1R IGF2BP2 IGF2BP3 IGFBP3 IGFBP6 IGLL1 IGLL5 IHH IKBKE IL17C IL17RE IL18BP IL18RAP IL1RN IL27RA IL33 IL4I1 ILK ILRUN INCENP INHBA INHBB INO80C INPP1 INPP4B INPP5E INSIG1 INVS IRAK3 IRGQ IRX1 ISLR2 ITGA1 ITGA11 ITGA9 ITGAE ITGB1BP1 ITGB5 ITGB6 ITGB7 ITGBL1 ITLN1 ITLN2 ITM2A ITM2C ITSN2 JAG1 JAKMIP2 JAKMIP3 JAM2 JUNB KAT6A KCNJ2 KCNJ8 KCNK12 KCNMA1 KCNMB4 KCNQ4 KCTD12 KCTD17 KDELR3 KDM2A KDM4B KDM5A KDM5C KHDRBS3 KHSRP KIF12 KIF1A KIF21B KLC4 KLF12 KLF7 KLF9 KLHDC10 KLHDC2 KLHL28 KLHL31 KLHL33 KLHL7 KLK11 KLK12 KLK6 KLK8 KLRC1 KMT2A KMT2D KPNA7 KRABD4 KRT10 KRT18 KRT31 KRT32 KRT5 KRT79 KRT80 KRT83 KRTAP19-8 KRTAP23-1 KRTAP3-3 KRTAP4-2 KXD1 L1TD1 L3HYPDH LAMA1 LAMTOR1 LAMTOR3 LAMTOR5 LANCL1 LANCL3 LATS1 LBH LCK LDAF1 LDHAL6A LDLR LDLRAD4 LEF1 LEMD1 LENG1 LENG9 LEPR LGALS1 LGALS3 LGALS4 LGALS7 LGMN LHX1 LIMCH1 LIMK1 LIMS2 LIMS3 LINGO1 LIPA LIPC LIX1L LLPH LMAN2 LMLN LMNB1 LMO1 LMO2 LMTK2 LOXL1 LPAR5 LPCAT1 LPCAT4 LPP LPXN LRMDA LRP10 LRP11 LRPAP1 LRRC2 LRRC37A2 LRRC3B LRRC58 LRRC73 LRRC8A LRRN3 LSM10 LSM14B LSM4 LTB LTK LUC7L LYRM1 LYZL1 LZTS3 MACC1 MACF1 MAD2L1 MAD2L1BP MAGED1 MAGED2 MAGEF1 MAGOH MALL MAML3 MAN1A1 MAP2K6 MAP3K4 MAP4K5 MAP7D2 MAPK3 MAPK8IP3 MAPRE1 MAS1 MATN2 MAZ MCM6 MCOLN1 MCUB MDH1B MDM4 MED10 MED11 MED30 MEI1 MEIS2 MELK METTL21A METTL23 MFAP5 MFGE8 MGAM2 MGST1 MGST3 MIA MICA MICB MIEF1 MIER2 MIF4GD MINAR1 MIS12 MISP3 MKI67 MLN MLPH MLYCD MMAB MMADHC MMP1 MMP14 MOAP1 MOCS1 MOK MPC2 MPHOSPH6 MPRIP MRE11 MREG MRFAP1 MROH7 MRPL17 MRPL22 MRPL36 MRPL38 MRPL39 MRPS15 MRPS18C MRPS23 MRPS25 MRPS30 MRPS7 MSMO1 MSR1 MT4 MTCL2 MTHFD2 MTMR12 MTMR3 MTO1 MTOR MTPN MTRF1L MTSS1 MTTP MTX1 MUC17 MUC2 MUC5AC MUCL1 MVB12B MVD MYC MYH6 MYH7B MYH9 MYL2 MYL6 MYL9 MYO6 MYO9A N4BP2 NAA11 NADK2 NAGK NAIP NANOS1 NAPB NAT2 NAV2 NBN NBPF1 NBPF10 NBPF15 NBPF3 NBR1 NCAM1 NCOR2 NCR3 NDEL1 NDNF NDUFA1 NDUFA8 NDUFB6 NDUFS2 NDUFV2 NEBL NECTIN4 NEDD4L NEDD9 NEFH NELFA NELL2 NETO2 NEURL1B NEURL3 NEUROD1 NEXN NFATC1 NFIX NFKBIE NFKBIZ NGDN NHLH2 NHSL1 NID1 NIPAL1 NIPAL3 NIPAL4 NIPSNAP2 NIPSNAP3A NKD1 NKTR NKX2-1 NME7 NNT NOL11 NOL6 NOL8 NOS1AP NOS2 NOSIP NOSTRIN NOTCH3 NOTUM NOVA1 NPFF NPHP3 NPHS1 NPHS2 NPIPA1 NPL NPR2 NPSR1 NQO2 NR1H4 NR3C1 NR4A2 NR5A2 NREP NRROS NRSN2 NSMCE1 NT5C2 NT5DC4 NTN1 NTRK2 NTS NTSR1 NUDT15 NUDT2 NUDT5 NUF2 NUP37 NUPR2 NUTM2F NXF3 OAS1 OAS3 OAT OCLN OGDHL OLFM4 OLFML2B OLFML3 OR10A5 OR5L2 OR6Q1 OR7C2 ORC2 ORM2 OSBP2 OSBPL1A OSTC OTC OTUB2 OTUD6A OTUD7B OTX1 OVCA2 OXR1 P3H1 PACS1 PAIP2 PALM3 PALS2 PAPLN PAPOLA PARD3 PARD6A PARD6B PARG PARM1 PARP14 PARP4 PARP6 PARP8 PATJ PAWR PAXBP1 PBX2 PCCB PCDH19 PCDHGA2 PCDHGA8 PCDHGB7 PCLO PCNA PCNX1 PCNX2 PCOLCE PCSK1 PCSK9 PCYT1A PDAP1 PDCD10 PDCD7 PDE2A PDE5A PDE6D PDE7A PDGFRA PDIA6 PDPK1 PDPR PEAK1 PEBP4 PEG3 PEMT PENK PER2 PEX26 PFAS PFN4 PGAM2 PGAP3 PGBD2 PGRMC2 PGS1 PHACTR2 PHACTR3 PHB1 PHF12 PHF8 PHIP PHKA1 PHKA2 PHLDA1 PHLDA2 PHOSPHO1 PI3 PIANP PIERCE2 PIGF PIGU PIK3R3 PITHD1 PJA1 PKD1 PKD2 PKIB PKIG PKN2 PLA2G2A PLA2R1 PLAAT3 PLAAT4 PLAC8 PLAG1 PLAU PLAUR PLCB3 PLCD3 PLD3 PLD4 PLEK2 PLEKHB1 PLEKHJ1 PLEKHN1 PLGRKT PLIN3 PLK3 PLLP PLP2 PLPP2 PLRG1 PLS1 PLS3 PLSCR3 PLSCR4 PLXDC2 PMP22 PMS1 PMS2 PNLIPRP1 PODN PODXL2 POGZ POLD2 POLE2 POLR1E POLR2B POLR2D POLR2K POLR3F POM121 POMZP3 POTEE POTEF POTEM POU2F1 POU5F1 PPA1 PPA2 PPARGC1A PPBP PPFIA1 PPIB PPIE PPM1A PPM1G PPM1M PPME1 PPP1CA PPP1R12C PPP1R13B PPP1R14A PPP1R1C PPP1R21 PPP1R3B PPP1R3G PPP2CB PPP2R2C PPP2R5C PPP4R2 PPP6R1 PRAG1 PRAME PRAMEF12 PRCC PRDM1 PRDX2 PRDX3 PRDX4 PRELID2 PRELID3B PRIM1 PRKAG1 PRKCG PRMT3 PROCR PROM1 PROM2 PROS1 PRPF40A PRPSAP2 PRR4 PRRX2 PRSS1 PRSS22 PRTFDC1 PRUNE2 PRXL2C PRY2 PSD PSMA2 PSMA3 PSMA5 PSMA7 PSMB5 PSMB6 PSMB9 PSMC2 PSMC3 PSMC6 PSMD10 PSMD12 PSMD14 PSMD6 PSMD9 PSMG3 PSPC1 PSTK PSTPIP1 PTCD3 PTCH1 PTGER4 PTGES3 PTGR3 PTGS2 PTH1R PTP4A3 PTPDC1 PTPN14 PTPRC PTPRG PTPRN PUM2 PWWP2A PXDN PXK PXMP2 PYCARD PYDC1 PYROXD1 RAB19 RAB1A RAB2B RAB32 RAB5IF RAB9B RABGAP1L RABGGTA RABGGTB RAC2 RAD52 RANBP10 RARRES1 RARS2 RASA2 RASAL2 RASD1 RASGEF1B RASGRP2 RASSF10 RASSF4 RAVER2 RBAK RBBP5 RBM15 RBM20 RBM25 RBM39 RBM6 RBM7 RBMS1 RBMY1B RBP1 RBP7 RCAN2 RCAN3 RCC1L RCN3 REG1A REG1B REG3A REG3G REG4 REP15 RER1 REST RFC2 RFC3 RFX1 RFX2 RGL1 RGMA RGMB RGPD6 RGS14 RGS16 RGS3 RHBDF1 RHOB RHOG RHOJ RIC8A RIMS2 RINL RNASE1 RNASE13 RNF125 RNF130 RNF186 RNF19B RNF208 RNF216 RNF222 RNH1 RNLS RNPC3 RORA RPA4 RPAIN RPH3AL RPL22L1 RPL26 RPL39L RPRD2 RPS27L RPS3 RPS6KA2 RPS6KC1 RRAD RRP15 RSRC1 RSRP1 RSU1 RTL10 RTL5 RTN4RL1 RUBCNL RUFY2 RUNX1 RUNX1T1 RUNX3 RUVBL1 RXRA S100A1 S100A2 S100A4 S100A6 S100A9 S1PR1 SAA1 SAA2 SACK1B SACK1E SALL4 SANBR SAP30 SARNP SART1 SBK1 SCAF4 SCAMP2 SCG2 SCGN SCHIP1 SCN1B SCPEP1 SDF2 SDHAF3 SDHB SDHD SEC22C SEC23B SEC61G SELENBP1 SELENOS SEMA6B SEMA7A SEPHS2 SEPTIN4 SERINC2 SERPINA1 SERPINB8 SERPINE2 SERPINF1 SERPING1 SETBP1 SETD9 SETDB2 SF3B6 SFSWAP SFT2D1 SFXN5 SGK1 SGO1 SH3GLB2 SH3RF2 SHANK2 SHANK3 SHKBP1 SHOX SHOX2 SHPRH SHQ1 SIGLEC16 SIM2 SIRPB1 SIRT2 SKI SKIC8 SLA2 SLC15A3 SLC16A3 SLC17A4 SLC19A3 SLC1A5 SLC23A1 SLC24A3 SLC25A11 SLC25A16 SLC25A4 SLC26A2 SLC29A2 SLC2A8 SLC30A2 SLC35B1 SLC36A4 SLC38A7 SLC39A7 SLC39A8 SLC3A2 SLC43A1 SLC44A4 SLC4A2 SLC4A7 SLC51A SLC60A1 SLC6A9 SLC75A1 SLC7A11 SLC7A7 SLC9D1 SLPI SLX4IP SMARCA4 SMARCC1 SMCO4 SMG1 SMIM1 SMIM20 SMIM3 SMPD1 SMPDL3A SMPX SMUG1 SNCA SNCB SNN SNRPA1 SNRPB SNUPN SNX2 SNX22 SNX29 SOCS2 SOD3 SON SORL1 SOS1 SOSTDC1 SOWAHB SOX13 SP140 SPAG7 SPANXN2 SPC25 SPCS1 SPCS3 SPDYE5 SPEN SPICE1 SPIDR SPINK4 SPIRE1 SPOP SPPL2A SPRED1 SPRY4 SPTB SQLE SRD5A3 SREK1 SRF SRI SRM SRRM3 SRSF1 SRSF11 SSBP1 SSNA1 SSR2 SST SSUH2 ST7L STAB1 STAC3 STARD13 STARD4 STAT1 STAT5A STIL STK11 STK35 STMN2 STN1 STOML2 STOX2 STX10 STX17 STX2 STXBP4 STXBP5 SUCLA2 SUGP2 SULF1 SULT1C2 SUPT20H SYCE3 SYMPK SYNE2 SYNGAP1 SYNGR1 SYNJ2BP SYNPO SYNRG SYT13 SYT7 TAC1 TACC3 TAF1 TAF15 TAF3 TAFA4 TAGLN TAGLN3 TAMALIN TANC2 TAS2R10 TAS2R13 TAS2R14 TAS2R19 TAS2R20 TAS2R30 TAS2R31 TAS2R43 TAS2R45 TAS2R46 TAS2R50 TAX1BP3 TBC1D22A TBC1D2B TBC1D3B TBCK TBL1X TBL1XR1 TBL1Y TBX15 TCEAL9 TCF12 TCF15 TCF20 TCF25 TCF4 TCF7L1 TCF7L2 TCL1B TCN1 TCOF1 TECPR2 TEF TEFM TESPA1 TET1 TEX264 TFAP4 TFEB TFF1 TFF2 TFRC TGFB1 THBS2 THBS4 THEM4 THOC2 THSD4 THY1 TIA1 TIAM1 TIE1 TIFAB TIMM17A TIMM23 TIMP1 TIMP4 TINAGL1 TIPARP TIPIN TLE4 TLK2 TLL2 TLR4 TM7SF2 TM9SF2 TMCO1 TMED1 TMED7-TICAM2 TMEM121 TMEM126B TMEM140 TMEM14A TMEM150C TMEM154 TMEM167A TMEM170B TMEM171 TMEM212 TMEM216 TMEM234 TMEM238L TMEM37 TMEM39A TMEM44 TMEM45A TMEM50B TMEM60 TMEM61 TMEM62 TMEM63B TMEM64 TMEM86B TMEM87B TMEM91 TMPRSS3 TMPRSS6 TMT1B TMX4 TNFAIP2 TNFAIP3 TNFRSF11A TNFRSF12A TNFRSF6B TNFSF10 TNFSF13 TNMD TNRC6C TNS4 TOM1L1 TOMM40 TOMM5 TOX2 TOX3 TPBG TPD52L2 TPP1 TPR TPRG1L TPRKB TRAPPC1 TRAPPC3 TRAPPC8 TRAPPC9 TRIB3 TRIM14 TRIM2 TRIM31 TRIM34 TRIM36 TRIM51 TRIM52 TRIM56 TRIM61 TRIM66 TRIO TRIQK TRMT2A TRMT2B TRNT1 TRPM7 TRPS1 TRPV5 TSC1 TSHZ1 TSHZ3 TSPAN1 TSPAN5 TSPYL5 TSTD1 TTBK2 TTC14 TTC17 TTC21A TTC22 TTLL5 TUBA1A TUBA3C TUBAL3 TUBB4B TUBG2 TUBGCP3 TUG1 TULP3 TUSC3 TVP23B TVP23C TWF2 TWIST1 TXLNG TXNDC12 TXNDC9 TXNIP TYMP TYW3 UAP1 UBA1 UBB UBD UBE2D3 UBE2O UBL5 UBN2 UBQLN4 UBR5 UBTD2 UBXN4 UCKL1 UCP2 UCP3 UFC1 UGCG UGT2B11 UGT2B15 ULBP2 UNC119 UNC50 UPF2 UPF3A UPP1 USHBP1 USP27X USP32 USP42 USP45 USP6 UTRN UTS2 UTY VASN VAX2 VCAN VCX2 VDAC3 VDR VEGFA VGF VIM VPS13A VPS18 VPS29 VSIG8 VSTM5 VTA1 VWA3B VWA8 VWCE VWF WASHC2C WDFY3 WDR20 WDR36 WDR45 WDR54 WDR82 WFDC2 WHAMM WNK4 WWC1 WWTR1 XAB2 XAF1 XRCC2 XRRA1 XYLB YAE1 YBX3 YIF1B YIPF4 YPEL4 ZBED3 ZBTB37 ZBTB43 ZBTB7C ZC3H12A ZC3H7B ZDHHC11 ZDHHC18 ZDHHC2 ZDHHC21 ZEB1 ZEB2 ZFAND2B ZFP36L1 ZFP36L2 ZFP41 ZFTRAF1 ZFX ZIC5 ZMAT5 ZMYM4 ZMYND11 ZMYND19 ZMYND8 ZNF141 ZNF169 ZNF177 ZNF221 ZNF224 ZNF226 ZNF235 ZNF24 ZNF254 ZNF257 ZNF273 ZNF284 ZNF324B ZNF333 ZNF407 ZNF416 ZNF419 ZNF423 ZNF426 ZNF429 ZNF44 ZNF444 ZNF451 ZNF462 ZNF467 ZNF486 ZNF493 ZNF502 ZNF507 ZNF513 ZNF521 ZNF524 ZNF569 ZNF57 ZNF579 ZNF580 ZNF585A ZNF585B ZNF587 ZNF600 ZNF620 ZNF626 ZNF638 ZNF644 ZNF674 ZNF675 ZNF682 ZNF687 ZNF701 ZNF703 ZNF710 ZNF714 ZNF718 ZNF727 ZNF732 ZNF735 ZNF736 ZNF737 ZNF738 ZNF746 ZNF749 ZNF766 ZNF773 ZNF780B ZNF782 ZNF8 ZNF808 ZNF814 ZNF836 ZNF846 ZNF85 ZNF99 ZSCAN30 ZSCAN32 ZSWIM4 ZSWIM6 ZUP1 ZWILCH
Column: MOL2-17-2396-s002.xlsx-BoC122_CTR-5dCT_p_0_05-Symbol

Paper: PMC10620118 (part 1 of 2)
